Source: Rummagene, which extracts columns of genes from supplementary tables. Genes are given as human symbols even where the study used another organism, and not in the table's order.

Genes (177): ST14, PTK6, METRN, EGLN3, SLC33A2, ASCL2, ZG16B, EPB41L5, NEK2, WFDC9, CDK4, H2BC9, ZNF85, SIPA1L3, WNK2, SLC24A2, HAUS8, ROR1, CBX4, LRRC15, EXOSC4, CCNB1, RABIF, PPP1R3F, NR2F6, TTBK2, N4BP3, IBSP, H1-2, IER5L, CXCL10, XRCC2, IKBKE, NPNT, WNT7B, GPR143, TSPAN13, MMP1, LIMD2, ATP6AP1, CKS2, CST2, CST6, ENAH, KIF26B, ZNF236, SF3B2, KIF11, DUSP28, UBE2S, DEGS2, EDN2, H2AC18, H3C7, H2BC5, ASH1L, CA12, TRIB3, EFNA3, MMP13, SIX4, ZBTB42, PARD6B, H4C12, EPN3, ASF1B, GRHL2, ADAMTS4, MCM2, LAMP5, AMH, ATG16L1, MMP10, RORC, FOXO6, KIFC1, GINS2, H2BC21, LPAR4, MTX1, CASZ1, SFRP2, LRP2, NEIL3, CABIN1, SLC44A5, CD177, PFKFB4, CTXN1, SPICE1, TCEA3, CEACAM6, CENPF, KRT18, PITX1, OLR1, ADAM12, NUP210, TRAF2, IDH2, PPP1R3E, HOXC10, SMYD3, COL1A1, GATA3, CLPSL1, GINS1, CAPS, FANCF, NPTX2, SOWAHA, CST4, H3C6, H2AC19, KIF4A, POSTN, PLAUR, SYT13, SYNDIG1, ANTXR1, ABRACL, MATN3, SAPCD2, H3C10, H4C14, SKIL, EPPK1, SKA1, USP2, RCC2, COL11A1, SQLE, H4C11, SLC12A7, PBK, MISP, H2AC25, PDLIM7, ZNF124, CCN4, KCNK15, KCNF1, BUB1B, CYP4Z1, PAQR3, KISS1R, CCDC126, MAL2, GABRD, VWA1, GPR160, COL1A2, NOS1AP, ANXA9, ESM1, MMP9, TOR3A, ECE2, NOD2, UGCG, EPYC, INHBA, HOMEZ, SHISA2, IQGAP3, H2AC6, PBX1, CEP55, LDLRAD4, ANOS1, ZNF28, ENSA, MAP6D1, RARA, PDK3, SFN, DNAH14
Column: 41598_2018_29604_MOESM3_ESM.xlsx-Table_S9-Unnamed_7
Caption: Dataset2

Genes (50): GK2, VAMP2, SPPL2B, KIF1B, H2BC12L, TSPAN16, ANKRD30B, HDAC1, CYSRT1, PRR15L, DRC4, IL2RB, CXCL11, CCR7, CD1A, MS4A7, UBXN10, RFX1, SARNP, STMN1, RAC2, RRP12, TEX9, ROPN1B, ERP27, CA2, DNAI1, F2RL1, LONRF1, H2BC13, RPF1, DIS3L2, H2BC12, CLEC6A, SMIM22, CD80, RNF223, ZNF432, EPCAM, NTNG1, H2BC14, SMIM1, PODXL2, EPHA8, MRPS22, PHLDA2, SCX, BAMBI, SAMHD1, XRCC5
Column: 41598_2018_29604_MOESM3_ESM.xlsx-Table_S9-Unnamed_8; 41598_2018_29604_MOESM3_ESM.xlsx-Table_S10-Unnamed_13
Caption: Dataset2

Genes (155): HPCA, TP53RK, CLEC5A, AMMECR1, DNAJC1, CAPN13, BLTP1, ENOSF1, NPIPA7, TAOK2, NPIPA5, CFB, PREX1, CILP, NIPSNAP1, SPINT2, TUBA3E, DOCK1, SLC39A6, SKAP1, ITPRID2, GPRC5A, SHB, DLX2, HPX, SYCE3, TRIP6, ZNF875, CACNG4, POLR3K, COL8A1, UNC5A, RAB31, ATP1A4, ILDR1, CAPN8, ADTRP, ERBB3, CST9L, NHERF1, SLC16A6, AGR3, POLR3E, AKR7A3, NECTIN4, PLAAT2, CORO1C, UQCRQ, PODNL1, GPC4, SCG2, DENND1B, KRT8, PLA2G2C, LCA5L, LUM, GALNT7, SCUBE3, GMIP, HSD17B7, CYP2B6, VAV3, ENTREP2, SLC22A15, AFF3, CACNA1D, ZNF552, MAGED2, MACROH2A2, TMEM158, SIX2, TGFB3, RMI1, PABIR2, HAMP, PLEKHD1, ENPP5, UBALD1, SIDT1, FSIP1, SPINT1, INSM1, C4A, SPECC1L, ATP6V1G1, FKBP4, IL1R2, FOXA1, ADAMTS16, VWA2, PRR15, LRRC26, EVA1B, CDS1, MUC1, NKX3-1, MSI2, RASEF, CD2BP2, TSPAN1, GALNT6, CLEC3A, RET, LRG1, EVPL, S100P, TUBA3D, ELP2, CCDC43, GXYLT2, SLC40A1, CISH, TNFAIP6, COX6C, SIAH2, ELOVL2, DNAJC12, SPR, ICA1, RPS6KB1, AARD, AP2A2, SERPINE1, CCDC160, SHROOM1, SDR16C5, TFAP2A, HPRT1, SPATA24, MAPKAPK2, INPP4B, PARP3, GPRC5C, MUC5B, COL3A1, TRPS1, SLITRK6, TFF1, SHISA9, CELSR2, PPP2R2C, TPRG1, SCT, CAMK2N1, ITGA11, EFEMP2, THBS1, GALNT5, CCDC74B, MAGEE2, CDCP1, AGR2, MXRA5, MBOAT2, CPA3
Column: 41598_2018_29604_MOESM3_ESM.xlsx-Table_S9-Unnamed_9
Caption: Dataset2

Genes (22): MYBL1, DZIP1, SUGP2, BUB1, OR2B6, VWA3B, KDM4C, ALAD, ROBO2, SP110, RNASE2, RNF103, OR2B2, MNAT1, SLC4A8, ERI1, GRIA2, PRELID2, ATP5IF1, ATF5, PLAC1, RASSF7
Column: 41598_2018_29604_MOESM3_ESM.xlsx-Table_S9-Unnamed_10; 41598_2018_29604_MOESM3_ESM.xlsx-Table_S10-Unnamed_16
Caption: Dataset2

Genes (91): UGT3A1, RUMY3, H4C8, MMP12, KLHDC4, NHLH2, PARPBP, CST7, CD3G, CDT1, GDF15, PKP3, KHDRBS1, LRRC10B, E2F2, HOXC13, SOWAHD, HS1BP3, CIB1, ANKRD22, H1-4, MLLT11, LGALS2, TMEM182, CD96, RCOR2, TMEM106C, PTK7, TNFRSF11B, UHRF2, NUP155, NDST2, TMX1, CDCA5, CTPS1, NDC80, CKAP2, TYMS, H2AC11, OAS3, RPF2, CDC6, DIAPH3, BIK, GTSE1, PRR5, TPM3, UBA52, SPIRE2, SBK1, LBX2, YY1, SGO2, BANF1, STRN4, NRDE2, CXCL9, FCGR3A, LRRC46, KIF4B, E2F1, FOXJ1, RUMY4, FCGR3B, CAV1, CCDC167, KIF18A, CD24, OAS1, PGAP6, TESMIN, CXCL13, CTTN, HPS3, LYPD8, SPTSSB, ST8SIA6, OLIG1, MROH1, TRIP13, GPRIN1, TMED3, ZIC1, SLC8A3, AMIGO3, TRMU, CLDN1, POP4, OAS2, SHISAL1, GRM6
Column: 41598_2018_29604_MOESM3_ESM.xlsx-Table_S9-Unnamed_11
Caption: Dataset2

Genes (159): EPHX4, SGO1, TACC1, COA4, FANCA, FAM3B, ZNF695, SRPK3, H3C15, NOL10, SRD5A2, H4C5, LRP8, H2AC20, SS18, NAV1, SHISA8, ARFIP2, CECR2, CNOT9, RIPK2, MOGAT2, BRCA2, PTTG2, RAB33A, TSC22D1, FANCC, EIF3C, EIPR1, GAS2L3, SLC45A3, TRAIP, AGMAT, TIMM17A, BAIAP2, OTULIN, CCDC88A, COPG1, ATG3, SGSM3, GLRX3, DDX46, U2AF2, ITGB3BP, CYP24A1, FHAD1, MPP1, SLC32A1, GPR158, MMP8, MRPL17, PLXNA3, ENAM, LINGO4, PCSK1, CLEC18B, EIF4EBP1, EFCAB3, HOXC11, SMG6, SEC14L1, ACP5, USP17L7, FASTKD5, DNAJC5B, GRK2, SPATA17, SLC2A13, DNAJB5, ZNF551, TCEAL5, HSPA6, LYPD1, TBC1D31, S100A7A, CDK2AP1, EXOC3, USP48, NDUFB2, NUAK2, NR3C1, MYO19, PADI3, PHF20L1, RAB29, TMEM242, NRN1, SLC27A4, PCNX2, INTS1, FANCG, RPL18A, TYRP1, ARSD, SNRPB, ERBB2, RMI2, ARK2C, HELLS, H2BC26, SLC35A5, PAPPA2, ZNF581, ANXA2, HEYL, CEP112, NUDT16L1, TPRN, RTKN2, CNGB1, TM9SF4, MMS22L, RFX5, MKRN1, RAD51B, LIMD1, LRRC56, RUNDC3A, LOXL2, MIS18A, NCBP2AS2, SLC44A1, VPS33A, DAP, BRIP1, NPHP1, EPS8, UBE2T, USP18, TBL3, SPINK8, SIN3B, PITPNM3, P4HTM, SOX11, TRANK1, PKP4, MMP19, ATG101, OXSR1, APLN, DNAH5, LHX4, MYCN, H3C14, EFCAB13, ATP1B4, PHTF1, SREK1, GRIFIN, ARHGEF15, CCDC87, METTL13, H1-10, LCN12, TARBP1, MEX3A, BOP1, HPN
Column: 41598_2018_29604_MOESM3_ESM.xlsx-Table_S9-Unnamed_12
Caption: Dataset2

Genes (247): ARHGAP27, NUCB2, GLRX, ATAD3C, DUSP5, GREB1L, LILRA4, PIGU, PRRG4, TCF12, NREP, ETHE1, TMEM165, CERKL, RUNDC1, LRRN1, ATP1B1, CYFIP2, WNT4, FAM234B, SLC25A15, CEMIP2, NLK, LUZP2, NDP, EFCAB11, MYO5B, PKN2, TMEM131, CCL11, TMEM26, ZNF43, MFAP1, VCAN, TAS1R3, ACE, PTCHD4, HDAC6, RALGPS2, SYT12, TNIK, BMI1, ATP1A1, MMP14, NADSYN1, EPHA1, JPH1, KRT19, H4C2, CDC50B, MCCC2, ADAM28, CST1, SHROOM3, FAM135B, ASRGL1, PPP1R42, ERVK3-1, METTL1, KCNK6, USP40, DHX9, MCF2L, PIP4K2C, DDX56, GJA1, SPOPL, NAT1, AAGAB, ZNF703, DSP, MARVELD2, PDIA4, HTRA3, DCLK1, PRKAR1A, EVI5L, PDE6B, DUSP4, COX11, PPP1R3C, SERPINA3, C4B, GPD2, LSM4, IGFL1, PSEN1, PRSS23, ART4, OTULINL, TTC6, ZNF814, BCCIP, THSD4, CEP170, SLC25A35, KCNMA1, INVS, PIGW, BHLHE40, FRAS1, BCL3, MLPH, ISOC2, ENHO, ABCF2, LRATD2, MRPL14, WDR26, ELAPOR1, MYO5C, MARCKSL1, IL11, TRIM62, CST9, SLC9D1, IZUMO1R, NGLY1, DPP6, ZNF785, SDS, ABHD12, ARHGEF10L, EMP2, ANKRD9, NEURL1, PINLYP, SCGB2A2, SORD, PIK3R2, PKM, B3GNT7, MREG, TMEM63A, XBP1, TPBG, CCNL2, SGPL1, TMTC4, DUSP16, PPP4R4, ZNF587B, RAB27B, DCAF10, ZNRF2, ENTPD7, PSD4, ANKRD10, FOXA3, KLHL18, CRELD2, CDK5RAP1, HS3ST3B1, HOXB3, GSTK1, MRPS30, SOX4, TBC1D9, MAPK13, SH3BGRL, PAIP1, RAB3GAP1, FAM209B, CPEB3, TTC9, LNX2, SYT7, SMARCC1, HACD3, PGS1, AKR7L, MAN1B1, AP1S3, MSR1, XTBD1, EFCAB12, ITGB2, PHGR1, ADORA2B, TANC2, MFSD6L, TFAP2B, HOXB5, ELF3, NUP62CL, CRACR2A, MIPEP, DEF6, IRX2, SOWAHC, PCP2, H2BC18, ANKRD50, ARHGAP32, PGR, SLC38A1, FGF14, H2BC1, BORCS8, SEC14L2, EIF2AK4, TFRC, TMEM87B, PAFAH2, SVIP, RUNX1, GALNT10, CTSD, ALCAM, FAM110C, ENTPD5, ASPHD2, TPH1, LMLN, SERTAD4, ADCY1, SRPRB, AMY1A, BBOF1, ZNF623, AMY1B, PGM2, USP6, TRIM14, KPNA7, SHISAL2A, SORL1, CD52, LDLRAD3, SRP72, ADAMTS17, TPMT, SPON2, TENT5C, GOLM1, DBF4, THAP3, TCOF1, ELOA, ADAMTS12, AGPAT5, EVL, TIFA, EEIG1, PLEKHA6, FBXL18, SLC37A2
Column: 41598_2018_29604_MOESM3_ESM.xlsx-Table_S9-Unnamed_13
Caption: Dataset2

Genes (173): RCC2, SKIL, CCN4, SIX4, CTXN1, PPP1R3F, H2BC5, SPICE1, ECE2, ASH1L, SIPA1L3, CLPSL1, TSPAN13, WFDC9, IBSP, RORC, H4C14, DUSP28, PTK6, SQLE, ATP6AP1, EPB41L5, PBX1, CST2, SLC24A2, ADAMTS4, UGCG, IKBKE, ATG16L1, RABIF, CEP55, DNAH14, EPN3, EFNA3, ASF1B, ESM1, MMP13, GINS2, MMP9, ZNF124, LAMP5, LDLRAD4, EXOSC4, SHISA2, PPP1R3E, PLAUR, PDLIM7, TTBK2, H4C11, IDH2, CBX4, UBE2S, ADAM12, HOMEZ, KCNF1, KRT18, CST4, MCM2, GABRD, EGLN3, ROR1, KCNK15, PARD6B, MMP10, MATN3, AMH, SYNDIG1, CEACAM6, SF3B2, PFKFB4, SFN, OLR1, IQGAP3, WNT7B, SYT13, ENAH, COL1A2, HAUS8, ABRACL, MTX1, WNK2, SMYD3, KIF11, PAQR3, XRCC2, H3C10, EDN2, EPYC, NOD2, GRHL2, TOR3A, GPR143, H2AC19, LRRC15, MMP1, SLC12A7, NOS1AP, NPNT, KIF4A, CST6, ANOS1, TCEA3, IER5L, CYP4Z1, H2AC25, PBK, H2BC9, H2AC6, SAPCD2, NUP210, RARA, HOXC10, ANXA9, GATA3, FANCF, ASCL2, SKA1, H1-2, SLC44A5, FOXO6, LRP2, H3C6, CENPF, CKS2, PDK3, NEIL3, CCNB1, NR2F6, MAL2, METRN, SFRP2, BUB1B, COL11A1, CABIN1, CAPS, CD177, CA12, ZNF85, SOWAHA, NEK2, ANTXR1, TRAF2, KIFC1, INHBA, H4C12, CCDC126, MISP, USP2, COL1A1, EPPK1, POSTN, CDK4, ST14, ZNF28, H2BC21, NPTX2, ZBTB42, PITX1, H3C7, TRIB3, N4BP3, DEGS2, ENSA, SLC33A2, H2AC18, CASZ1, ZNF236, KISS1R, KIF26B, VWA1, MAP6D1, GPR160, ZG16B
Column: 41598_2018_29604_MOESM3_ESM.xlsx-Table_S10-Unnamed_11
Caption: Dataset2

Genes (154): ITPRID2, CORO1C, COX6C, TUBA3E, RPS6KB1, SIX2, ZNF875, LCA5L, AKR7A3, ADAMTS16, TGFB3, CACNA1D, CCDC160, TSPAN1, AGR2, TRPS1, ENOSF1, SLC16A6, CAMK2N1, DOCK1, MUC1, THBS1, TFF1, UBALD1, SLC39A6, HPRT1, HPX, SCG2, ZNF552, CD2BP2, INSM1, SPECC1L, POLR3E, C4A, LRG1, SLITRK6, ILDR1, DENND1B, GALNT5, TMEM158, HPCA, GXYLT2, DNAJC1, SYCE3, NHERF1, SDR16C5, POLR3K, NKX3-1, CCDC74B, PPP2R2C, MAGEE2, CAPN13, CAPN8, FOXA1, MAGED2, SIDT1, TRIP6, ENTREP2, TP53RK, IL1R2, MBOAT2, BLTP1, RMI1, CELSR2, AFF3, CLEC3A, ELOVL2, LUM, GPC4, SLC22A15, CYP2B6, PREX1, EVA1B, FSIP1, FKBP4, GALNT6, SPATA24, AMMECR1, ITGA11, ELP2, AP2A2, DLX2, SERPINE1, ERBB3, PLA2G2C, MSI2, CST9L, PARP3, COL8A1, UNC5A, NECTIN4, VWA2, TNFAIP6, ADTRP, NPIPA5, MUC5B, VAV3, SCUBE3, MACROH2A2, SCT, RAB31, CDS1, CISH, CACNG4, SKAP1, LRRC26, CDCP1, COL3A1, AARD, SPINT2, CILP, SPR, KRT8, S100P, GMIP, TAOK2, GALNT7, CCDC43, ATP6V1G1, RET, GPRC5C, MXRA5, NPIPA7, AGR3, HAMP, CPA3, CFB, PLEKHD1, ATP1A4, SHISA9, TUBA3D, SLC40A1, MAPKAPK2, TFAP2A, NIPSNAP1, EFEMP2, HSD17B7, PRR15, UQCRQ, CLEC5A, SPINT1, DNAJC12, PODNL1, EVPL, TPRG1, PLAAT2, SIAH2, RASEF, INPP4B, GPRC5A, SHROOM1, SHB, PABIR2, ENPP5
Column: 41598_2018_29604_MOESM3_ESM.xlsx-Table_S10-Unnamed_12
Caption: Dataset2

Genes (90): ZIC1, TMED3, UHRF2, CLDN1, HS1BP3, BANF1, CTPS1, MMP12, UBA52, CD24, SPTSSB, CD96, CCDC167, NHLH2, LGALS2, TYMS, CTTN, H1-4, SHISAL1, KHDRBS1, MROH1, GRM6, PGAP6, NDST2, E2F2, TMEM106C, LRRC46, PARPBP, RUMY4, STRN4, NUP155, OAS3, OAS1, RPF2, HOXC13, BIK, HPS3, CDT1, CST7, NDC80, RCOR2, SGO2, SBK1, E2F1, MLLT11, PTK7, GDF15, OAS2, SPIRE2, KIF4B, FCGR3B, AMIGO3, LYPD8, OLIG1, CDC6, TNFRSF11B, SOWAHD, ST8SIA6, CD3G, NRDE2, POP4, CAV1, KLHDC4, RUMY3, H2AC11, KIF18A, FCGR3A, PRR5, CXCL9, LRRC10B, CKAP2, TRIP13, GPRIN1, TRMU, CDCA5, SLC8A3, FOXJ1, GTSE1, H4C8, UGT3A1, TPM3, TESMIN, DIAPH3, PKP3, CIB1, TMEM182, ANKRD22, YY1, TMX1, LBX2
Column: 41598_2018_29604_MOESM3_ESM.xlsx-Table_S10-Unnamed_14
Caption: Dataset2

Genes (158): SS18, TCEAL5, EPS8, SLC32A1, LCN12, ACP5, HELLS, MPP1, TRANK1, EFCAB13, H2BC26, H2AC20, TARBP1, APLN, EIF3C, EFCAB3, BRIP1, RTKN2, FANCG, FHAD1, DNAH5, TM9SF4, TMEM242, TIMM17A, ARHGEF15, SMG6, LOXL2, NOL10, PLXNA3, EPHX4, OXSR1, METTL13, NUAK2, MYCN, PKP4, LINGO4, NCBP2AS2, FANCC, CYP24A1, CCDC88A, USP18, MMP19, RFX5, LIMD1, VPS33A, DAP, LRRC56, FAM3B, MYO19, MIS18A, SLC27A4, SGSM3, USP48, GRK2, PITPNM3, TPRN, SRPK3, AGMAT, SREK1, LRP8, ZNF551, DDX46, HEYL, COA4, CDK2AP1, SIN3B, ARFIP2, DNAJC5B, TACC1, PHTF1, H4C5, FASTKD5, H1-10, UBE2T, ERBB2, MMP8, S100A7A, PCSK1, MKRN1, TRAIP, INTS1, TBL3, RMI2, ITGB3BP, PAPPA2, BRCA2, PTTG2, SLC35A5, NUDT16L1, ZNF581, MMS22L, HOXC11, GPR158, EIF4EBP1, NRN1, LYPD1, NAV1, CEP112, COPG1, BAIAP2, SGO1, RIPK2, HSPA6, ATP1B4, SHISA8, SEC14L1, RUNDC3A, RAB29, LHX4, CECR2, CLEC18B, ATG101, RAD51B, FANCA, H3C14, SRD5A2, MEX3A, RAB33A, EXOC3, NDUFB2, ATG3, NR3C1, SLC45A3, GRIFIN, SNRPB, GAS2L3, H3C15, EIPR1, PHF20L1, ZNF695, PADI3, USP17L7, ARK2C, CNGB1, ANXA2, CCDC87, PCNX2, MOGAT2, SPATA17, TSC22D1, MRPL17, SOX11, SLC44A1, TBC1D31, ARSD, DNAJB5, RPL18A, ENAM, CNOT9, P4HTM, U2AF2, NPHP1, HPN, SPINK8, SLC2A13, OTULIN, GLRX3, TYRP1
Column: 41598_2018_29604_MOESM3_ESM.xlsx-Table_S10-Unnamed_15
Caption: Dataset2

Genes (243): RALGPS2, ERVK3-1, KCNK6, AKR7L, TCF12, ASRGL1, TIFA, RAB27B, SORD, COX11, ENTPD5, OTULINL, WDR26, PSD4, GLRX, ARHGEF10L, XTBD1, DPP6, PHGR1, MAPK13, FAM110C, ASPHD2, GREB1L, AMY1B, ABHD12, ABCF2, PPP4R4, NEURL1, TENT5C, SHROOM3, XBP1, CCL11, NGLY1, SDS, NDP, TRIM14, DSP, SOWAHC, MRPL14, DHX9, ELF3, DEF6, PDE6B, NAT1, PAFAH2, SHISAL2A, PSEN1, EFCAB11, FGF14, PLEKHA6, AMY1A, EFCAB12, PGR, ART4, ACE, FAM135B, TTC9, GALNT10, MSR1, TFAP2B, THAP3, KCNMA1, TPMT, GJA1, PPP1R3C, METTL1, H2BC18, MRPS30, LUZP2, TCOF1, ENTPD7, MYO5C, SGPL1, TPH1, CEMIP2, ATP1A1, PKN2, HS3ST3B1, RUNDC1, MFAP1, NUP62CL, PRKAR1A, PGM2, PGS1, LRRN1, BMI1, TTC6, DCLK1, JPH1, ELOA, SPOPL, TMTC4, EEIG1, PDIA4, CST1, MCF2L, SERTAD4, B3GNT7, BORCS8, IRX2, ALCAM, NREP, MAN1B1, THSD4, SLC38A1, CCNL2, WNT4, LRATD2, CST9, MREG, CTSD, PRSS23, MARCKSL1, NLK, HTRA3, CDC50B, SCGB2A2, PKM, LMLN, TMEM63A, FAM209B, PPP1R42, ZNRF2, ZNF703, PIK3R2, AGPAT5, ANKRD10, SLC37A2, CDK5RAP1, ZNF587B, PIP4K2C, DUSP5, ZNF43, HOXB3, HACD3, C4B, KRT19, SH3BGRL, ENHO, GOLM1, HDAC6, SEC14L2, SRPRB, EVL, TBC1D9, SYT12, AAGAB, TPBG, MARVELD2, ZNF623, NADSYN1, MIPEP, LNX2, ANKRD50, CRACR2A, RUNX1, EMP2, ADAMTS17, AP1S3, SMARCC1, TMEM87B, TNIK, PIGW, NUCB2, IZUMO1R, SORL1, SLC25A35, MCCC2, BBOF1, PINLYP, BCCIP, PIGU, FAM234B, MFSD6L, TAS1R3, TRIM62, ELAPOR1, DCAF10, DUSP16, SOX4, CRELD2, SLC9D1, ADCY1, ARHGAP27, SRP72, CEP170, VCAN, MMP14, ZNF814, TMEM165, ADAMTS12, SYT7, CERKL, PCP2, IGFL1, MLPH, GSTK1, TANC2, HOXB5, FRAS1, LSM4, SPON2, DBF4, INVS, IL11, FBXL18, MYO5B, EPHA1, ANKRD9, CPEB3, DUSP4, ZNF785, USP6, ATP1B1, USP40, ADAM28, FOXA3, ADORA2B, BCL3, H2BC1, TMEM26, PRRG4, EIF2AK4, ITGB2, H4C2, RAB3GAP1, LDLRAD3, ARHGAP32, DDX56, TMEM131, ETHE1, SLC25A15, KPNA7, KLHL18, BHLHE40, GPD2, PAIP1, SVIP, TFRC, ATAD3C, SERPINA3, CYFIP2, ISOC2
Column: 41598_2018_29604_MOESM3_ESM.xlsx-Table_S10-Unnamed_17
Caption: Dataset2

Genes (33): NINJ1, PPP1R9B, ADRB1, SERPINH1, NFE2L3, RBMX2, FCN1, AP2A1, HIC1, LRPPRC, FLYWCH1, TYMP, FFAR1, CATIP, VASP, ANKFY1, SREBF1, BIRC3, IFT22, CORO7, ESCO2, CSPP1, ITGAL, RNF213, APOE, ZFYVE16, FXYD7, RNPS1, IFNA14, GGA1, PFN2, MYH11, MTA3
Column: 41598_2018_29604_MOESM3_ESM.xlsx-Table_S10-Unnamed_19
Caption: Dataset2

Genes (16): H3C10, E2F1, CXCL10, NUP155, TRIP13, E2F2, RCOR2, SQLE, NDC80, FOXJ1, MMP12, LGALS2, GINS1, OAS2, LIMD2, CXCL9
Column: 41598_2018_29604_MOESM3_ESM.xlsx-Table_S11-Unnamed_7; 41598_2018_29604_MOESM3_ESM.xlsx-Table_S12-Unnamed_11
Caption: Dataset2

Genes (39): STAP1, CD244, TMEM92, IL12RB1, ABCA12, SCML4, SECTM1, MELTF, PRKCB, CTLA4, CD2, IFI44L, ZNF350, TIFAB, GZMA, ITGA1, GBP4, OCIAD2, SLC16A3, ARPC3, FASLG, KLHL18, GBP1, FUT7, ARHGAP11A, UBASH3A, MRPL48, ZNF519, RALY, LMBR1, XCL2, TAP1, ITGAL, ACRV1, SCAF4, GNL2, TMEM68, XCL1, RANGAP1
Column: 41598_2018_29604_MOESM3_ESM.xlsx-Table_S11-Unnamed_10
Caption: Dataset2

Genes (252): CTPS1, CAPS, H2AC18, NOS1AP, TMEM106C, MMP13, MLLT11, MMP1, HOXC13, CST6, HOXC10, H4C11, SLC44A5, SLC24A2, ZIC1, H2BC5, CCDC167, CEACAM6, PPP1R3F, UBA52, MAL2, CD96, TYMS, ZBTB42, H4C12, UBE2S, CDCA5, WNT7B, CKS2, SAPCD2, PITX1, SPIRE2, MTX1, CD3G, H2BC21, LAMP5, PARD6B, NRDE2, CASZ1, SIX4, SHISA2, NR2F6, PKP3, XRCC2, KHDRBS1, SFN, LDLRAD4, BANF1, GPRIN1, LRRC15, HAUS8, MROH1, ST14, HS1BP3, NEIL3, CDC6, HPS3, CKAP2, SF3B2, MISP, CST4, PBX1, ANOS1, KIFC1, PTK6, CEP55, ZNF28, SKIL, BIK, UHRF2, ASF1B, KIF4A, EPPK1, LYPD8, CST2, TRIB3, UGT3A1, SYNDIG1, POP4, LBX2, MMP10, ANXA9, KIF26B, RCC2, PDK3, H2AC25, ZNF124, EDN2, SLC12A7, KISS1R, RUMY3, CAV1, SBK1, COL1A2, KRT18, TESMIN, FANCF, MCM2, H4C14, LRRC46, NPTX2, KCNK15, SMYD3, TMEM182, UGCG, CD177, ANKRD22, CABIN1, MAP6D1, H3C6, GABRD, FOXO6, SFRP2, STRN4, H2BC9, PGAP6, SIPA1L3, CXCL13, CD24, INHBA, OLR1, NOD2, EFNA3, ZG16B, PDLIM7, TCEA3, TPM3, RPF2, EPYC, OAS1, GTSE1, CST7, EPN3, FCGR3B, OAS3, DUSP28, LRP2, TMX1, CBX4, GPR160, CDT1, ZNF85, IKBKE, ROR1, PLAUR, COL11A1, RORC, SOWAHD, CTXN1, COL1A1, IDH2, ENSA, KIF18A, HOMEZ, PAQR3, ATG16L1, ABRACL, PARPBP, KLHDC4, H2AC19, NHLH2, H2AC6, GPR143, RUMY4, DNAH14, ANTXR1, PPP1R3E, GATA3, YY1, CTTN, IQGAP3, SGO2, EPB41L5, PTK7, TRMU, MATN3, OLIG1, NPNT, RABIF, KIF4B, SLC8A3, SHISAL1, ADAM12, ZNF236, NEK2, CCN4, ASH1L, AMIGO3, ASCL2, TMED3, KCNF1, USP2, GINS2, KIF11, GRHL2, WNK2, CIB1, VWA1, SOWAHA, WFDC9, CENPF, SKA1, NUP210, TNFRSF11B, BUB1B, LPAR4, H1-2, H2AC11, GDF15, METRN, TTBK2, AMH, LRRC10B, ST8SIA6, CYP4Z1, ADAMTS4, PFKFB4, IBSP, CLDN1, DEGS2, H4C8, SPTSSB, MMP9, ATP6AP1, CDK4, PRR5, TRAF2, ESM1, ECE2, CA12, CCDC126, SYT13, TOR3A, N4BP3, PBK, TSPAN13, NDST2, DIAPH3, SLC33A2, GRM6, H3C7, EXOSC4, POSTN, H1-4, FCGR3A, RARA, IER5L, CLPSL1, ENAH, SPICE1, EGLN3, CCNB1
Column: 41598_2018_29604_MOESM3_ESM.xlsx-Table_S11-Unnamed_11; 41598_2018_29604_MOESM3_ESM.xlsx-Table_S12-Unnamed_14
Caption: Dataset2

Genes (203): HDAC1, ELP2, SHISA9, FOXA1, C4A, SPR, DOCK1, GALNT7, MXRA5, LUM, SIX2, IL1R2, TRIP6, TSPAN16, MAPKAPK2, SIDT1, CYP2B6, LCA5L, RPF1, BLTP1, SMIM1, AGR2, HPCA, S100P, PRR15L, ZNF432, TUBA3D, GXYLT2, MAGED2, SCX, TFF1, SIAH2, EPHA8, ZNF552, SCG2, HAMP, CILP, ITPRID2, NIPSNAP1, H2BC14, IL2RB, UBALD1, MBOAT2, SPINT2, ELOVL2, HSD17B7, CELSR2, SLC39A6, PRR15, MS4A7, SMIM22, BAMBI, MSI2, GK2, VWA2, PODXL2, AMMECR1, RFX1, TRPS1, AGR3, POLR3E, CFB, NPIPA7, SDR16C5, LONRF1, NPIPA5, VAMP2, DRC4, SKAP1, DNAI1, EFEMP2, AKR7A3, ITGA11, CCDC43, DNAJC1, AFF3, ERBB3, CDCP1, EPCAM, RET, CCDC160, SCT, COX6C, COL8A1, SPECC1L, ROPN1B, HPX, RAC2, GALNT6, CORO1C, CLEC6A, NHERF1, INPP4B, F2RL1, CACNG4, GMIP, MRPS22, ICA1, NKX3-1, NTNG1, ADTRP, GPRC5C, AP2A2, GPRC5A, VAV3, TFAP2A, SPPL2B, HPRT1, COL3A1, CDS1, DNAJC12, ADAMTS16, LRRC26, CD80, PLA2G2C, MUC5B, XRCC5, RMI1, RASEF, ATP1A4, CAPN13, SYCE3, SLC40A1, CISH, PODNL1, GPC4, SLC22A15, RAB31, MUC1, CAPN8, TNFAIP6, CLEC5A, SHROOM1, CAMK2N1, CLEC3A, TAOK2, PARP3, THBS1, TGFB3, RPS6KB1, CCDC74B, MAGEE2, DLX2, PLAAT2, ANKRD30B, MACROH2A2, DIS3L2, SPINT1, TP53RK, EVPL, LRG1, CST9L, STMN1, ERP27, SLITRK6, FKBP4, SLC16A6, PLEKHD1, PREX1, CYSRT1, H2BC12, DENND1B, ILDR1, TUBA3E, TSPAN1, SARNP, EVA1B, ENTREP2, CACNA1D, UNC5A, FSIP1, ZNF875, RNF223, CPA3, AARD, CA2, TPRG1, INSM1, KIF1B, UQCRQ, POLR3K, SHB, PABIR2, PHLDA2, TEX9, NECTIN4, SAMHD1, SERPINE1, PPP2R2C, RRP12, GALNT5, ENOSF1, CD1A, ENPP5, H2BC12L, SPATA24, CD2BP2, UBXN10, H2BC13, KRT8, SCUBE3, ATP6V1G1, TMEM158
Column: 41598_2018_29604_MOESM3_ESM.xlsx-Table_S11-Unnamed_12; 41598_2018_29604_MOESM3_ESM.xlsx-Table_S12-Unnamed_13
Caption: Dataset2

Genes (179): APLN, PADI3, SMG6, CDK2AP1, PHTF1, COA4, BUB1, PCNX2, TRAIP, BOP1, TPRN, RMI2, ALAD, DDX46, SPINK8, HELLS, RUNDC3A, ENAM, PKP4, SRPK3, ATG101, FAM3B, SRD5A2, OXSR1, TBC1D31, SPATA17, TRANK1, CNGB1, NDUFB2, EIF4EBP1, CLEC18B, SREK1, GPR158, LINGO4, TM9SF4, EPS8, UBE2T, NRN1, KDM4C, BAIAP2, SIN3B, SLC45A3, H3C15, LOXL2, PITPNM3, SGO1, RIPK2, CEP112, NAV1, TSC22D1, ATP5IF1, MEX3A, MOGAT2, PLXNA3, SLC2A13, MNAT1, H1-10, CECR2, SLC27A4, MKRN1, LRP8, GRK2, FHAD1, EXOC3, TBL3, VPS33A, RAD51B, ARHGEF15, ARFIP2, MMP8, PHF20L1, SLC4A8, SLC35A5, TARBP1, MIS18A, CCDC87, GRIFIN, RNASE2, RFX5, ROBO2, TCEAL5, FANCC, BRIP1, DNAJC5B, PRELID2, NCBP2AS2, DNAJB5, INTS1, LRRC56, ZNF581, SOX11, NUAK2, MMP19, RAB33A, DZIP1, P4HTM, CCDC88A, RASSF7, GAS2L3, CNOT9, NUDT16L1, TMEM242, NPHP1, ACP5, NR3C1, H3C14, EPHX4, S100A7A, OR2B2, DNAH5, FANCA, COPG1, HSPA6, SEC14L1, LYPD1, ARSD, ANXA2, RAB29, AGMAT, LIMD1, EIF3C, MYCN, SLC44A1, VWA3B, MPP1, ATF5, H4C5, EFCAB13, FASTKD5, LCN12, HOXC11, ATG3, METTL13, ZNF551, FANCG, U2AF2, MYO19, DAP, ITGB3BP, SGSM3, RTKN2, ATP1B4, PCSK1, USP48, PLAC1, USP17L7, LHX4, H2BC26, SS18, SUGP2, ERI1, GLRX3, SP110, ARK2C, MRPL17, PTTG2, OTULIN, H2AC20, GRIA2, CYP24A1, ZNF695, EIPR1, SLC32A1, SNRPB, NOL10, ERBB2, TYRP1, TACC1, OR2B6, MYBL1, RPL18A, EFCAB3, RNF103, HPN, BRCA2, USP18, HEYL, MMS22L, TIMM17A
Column: 41598_2018_29604_MOESM3_ESM.xlsx-Table_S11-Unnamed_13; 41598_2018_29604_MOESM3_ESM.xlsx-Table_S12-Unnamed_15
Caption: Dataset2

Genes (18): GBP3, IRF5, ITGAM, GBP6, IRF1, GBP2, NFKB1, HLA-DPB1, HLA-DQA2, GBP7, IRF8, RELA, IRF9, IRF7, FCGR1A, ITGB2, ICAM1, GBP5
Column: 41598_2018_29604_MOESM3_ESM.xlsx-Table_S12-Unnamed_10
Caption: Dataset2

Genes (36): ITGA1, RANGAP1, MELTF, SCAF4, ARHGAP11A, CD244, XCL1, LMBR1, IL12RB1, GNL2, CD2, RALY, ARPC3, XCL2, ZNF350, IFI44L, SCML4, SLC16A3, PRKCB, UBASH3A, TIFAB, ABCA12, GZMA, MRPL48, TAP1, SECTM1, TMEM68, FUT7, STAP1, ACRV1, FASLG, CTLA4, ZNF519, KLHL18, OCIAD2, TMEM92
Column: 41598_2018_29604_MOESM3_ESM.xlsx-Table_S12-Unnamed_12
Caption: Dataset2

Genes (260): ADH1C, LAMC1, PPP1R1A, TNMD, BST1, PREX2, STS, TRARG1, RNF150, GBE1, ABCD2, VLDLR, SAA2, ADH1B, KCNG4, VIT, HSPB2, AVPI1, KLB, ETFA, VGLL3, HLF, OXCT1, GIMAP1, ITIH5, SMAD6, SIK2, VKORC1L1, ZNF106, ALPK3, GPLD1, ASPA, CNTNAP3B, GIMAP7, ID4, PCK1, NCALD, ADH1A, ABCA6, CDO1, GPM6B, ACADL, PDK4, ARL4A, FRMD1, EBF3, CPED1, LRR1, HSPA12A, BMP5, CDC14B, NIPSNAP3B, EBF2, MEOX2, FMO2, CRHBP, AQP7, PRKN, ADCY5, ADAMTS2, SYNPO2, BMP6, RAP1A, RBMS3, FBLN5, KCNB1, OR1L3, INPP5K, PLXNA4, VWF, EIF4EBP2, IGSF22, GTF3C2, CAVIN1, ACKR4, MAML2, DGAT2, CORO1C, PPIL4, CHRDL1, NMT2, GLYAT, CXCL12, JADE1, PLIN1, CD36, TM4SF4, HRCT1, LPL, INTS10, PHYHIP, PHLDB1, SHISA6, G0S2, PRKAR2B, ETFB, EMCN, MAMDC2, URAD, CBX7, CLEC3B, MTARC1, TCEAL3, MRC1, GFAP, GPAM, TMEM37, CLU, SGCG, SHE, SOD3, CCL21, CDH20, CAV2, PPL, IRS2, FZD4, TXNIP, DPT, KANK3, ANXA1, SPTBN1, GNPTAB, ANGPTL5, PECR, ME1, TIE1, TIMP4, PLIN2, SPATA2, MATN2, GRK3, TNS1, CXCR1, CD300LG, ACVR1C, SOX5, SUFU, CASQ2, KBTBD11, MYL6, SLC14A2, LMOD1, SLC16A7, PTGER3, TSPAN6, SLC25A37, COX4I2, GNAI1, GSN, B4GALT6, IL33, COL6A6, MESP1, AGMO, RAB7B, JUN, GNAL, RNASE4, VPS35, SMIM10, PTH2R, AKAP12, PFKFB3, DEFB124, CFD, CAT, BMPER, CD209, TMEM132C, CLIP4, ECHDC2, MMP24OS, CLMP, GPD1, INMT, ECM2, SCD, SLC22A3, CD34, KLHL31, EGFLAM, TLCD2, TSPAN7, COL4A2, COL27A1, TLCD4, GCNA, ANO3, FOXO4, PALMD, HNMT, LNPEP, SNCG, ACSS3, SYNPO, LIPE, GNAZ, TMTC1, ANGPTL1, SLC2A4, TRDN, PDE11A, NUCLEOLIN, EEPD1, APCDD1, SLC19A3, AADAC, LARP6, HCAR2, ANGPTL2, GJC2, IGF1, BMP2, SEMA3G, PSMA1, NPR1, THRSP, TWIST2, UBIAD1, LAMA4, EIF5, BTNL9, ALDH2, ANGPT4, HCAR3, C3, DDX60L, DDR2, RPP30, QKI, LEP, DEFB132, SACK1C, CAVIN2, ZNF19, SYN2, MYL9, TRIOBP, ADAMTS5, CXCR2, EPB41L4B, GPIHBP1, KLF15, TSPAN3, CDKN2C, DHRS3, CPA2, MMD, VEGFD, NMUR1, FOXO1, LRRN4CL, CCNDBP1, NDN, EFEMP1, FABP4, WIF1, APOD, CTSA
Column: 41598_2018_29604_MOESM3_ESM.xlsx-Supplementary_Figure-Unnamed_7
Caption: Dataset2

Paper: PMC6079003 (part 1 of 3)
